Source: Rummagene, which extracts columns of genes from supplementary tables. Genes are given as human symbols even where the study used another organism, and not in the table's order.

Genes (7): CD14, CD19, CD38, CD80, CD86, TLR2, TLR4
Column: fphys-08-00786.nxml--Target
Caption: manner consistent with previously established best practice methods in our laboratory (McFarlin et al., **2**)  Antibodies for flow cytometry stainingCD3CD4CD8CCR7CD45RACD56CX3CR1CD54CD195

Genes (7): CCR5, CCR7, CD4, CD8A, CX3CR1, ICAM1, NCAM1
Column: fphys-08-00786.nxml--Target_1
Caption: manner consistent with previously established best practice methods in our laboratory (McFarlin et al., **2**)  Antibodies for flow cytometry stainingCD3CD4CD8CCR7CD45RACD56CX3CR1CD54CD195

Paper: PMC5654840
